Source: Rummagene, which extracts columns of genes from supplementary tables. Genes are given as human symbols even where the study used another organism, and not in the table's order.

Genes (9): DIO3 SELENOI GPX1 DIO2 GPX3 DIO1 SELENOH GPX4 GPX2
Column: pone.0129801.s001.pdf-0-Unnamed_0
Caption: as predicted proteins (8 total) or as predicted low quality proteins (16 total). See **S1 Table**  NCBI Reference Sequences and Nomenclature for Turkey Selenoprotein Transcripts and Selenoproteins.For each turkey selenoprotein transcript and selenoprotein, the NCBI reference sequence number and descriptive nomenclature provided (compiled as of February, 2015).(PDF)  Click here for additional data file

Genes (10): SELENOT SELENON SELENOP MSRB1 SELENOK SELENOO SELENOS PRXL2A SELENOM SELENOF
Column: pone.0129801.s001.pdf-1-Unnamed_0

Genes (5): TXNRD2 TXNRD3 TXNRD1 SEPHS1 SELENOW
Column: pone.0129801.s001.pdf-2-Unnamed_0

Genes (23): DIO3 SELENOK SEPHS1 GPX2 TXNRD1 SELENOO SELENOI SELENON TXNRD3 SELENOM GPX1 SELENOT MSRB1 SELENOH GPX3 SELENOW SELENOP SELENOS SELENOF DIO2 GPX4 DIO1 TXNRD2
Column: pone.0129801.s003.pdf-0-Unnamed_0
Caption: The resulting turkey selenoprotein transcripts have high sequence identify with the chicken (**S3 Table**)  Sequence Identity of Turkey Selenoprotein Transcripts relative to Chicken, Human, and Mouse sequences.For each selenoprotein, transcript coding sequences (CDS) in the transcript sequences reported here were compared with coding sequences for chicken (Gallus gallus), human (Homo sapiens), and mouse (Mus musculus) using NCBI Blast software (http://blast.ncbi.nlm.nih.gov/Blast.cgi), to determine sequence identity.(PDF)  Click here for additional data file

Genes (6): DIO1 GPX2 GPX3 GPX1 GPX4 DIO2
Column: pone.0129801.s002.pdf-0-Unnamed_0
Caption: (8 total) or as predicted low quality proteins (16 total). See S1 Table and **S2 Table**  NCBI Reference Sequences and Nomenclature for Chicken Selenoprotein Transcripts and Turkey Selenoprotein Genes.For each selenoprotein, the NCBI reference sequence number and descriptive nomenclature provided for the chicken selenoprotein transcripts and turkey selenoprotein genes (compiled as of February, 2015).(PDF)  Click here for additional data file

Genes (6): SELENOI SELENOK SELENOM DIO3 SELENOH SELENOO
Column: pone.0129801.s002.pdf-1-Unnamed_0

Genes (6): SELENON SELENOT PRXL2A SELENOF SELENOS MSRB1
Column: pone.0129801.s002.pdf-2-Unnamed_0

Genes (6): SELENOP TXNRD2 SEPHS1 SELENOW TXNRD3 TXNRD1
Column: pone.0129801.s002.pdf-3-Unnamed_0

Paper: PMC4466519
